Paper: PMC6630550
Source: Rummagene, which extracts columns of genes from supplementary tables. Genes are given as human symbols even where the study used another organism, and not in the table's order.

Column: pharmaceutics-11-00257.nxml--System
Caption: acetic acid solution were prepared at various concentrations according to the design shown in **Table 1**  Composition of VP-loaded Ch beads, independent variables and measured responses of the 32 full factorial experimental designF1F2F3F4F5F6F7F8F9
Genes (7): ATP5PF, F2, F3, F5, F7, F8, F9
